Paper: PMC5886295
Source: Rummagene, which extracts columns of genes from supplementary tables. Genes are given as human symbols even where the study used another organism, and not in the table's order.

Column: suppl_table_1_ddx140.xlsx-Downregulated_genes-target_id
Caption: 163 significantly downregulated genes (corrected p value ≤ 0.05 and fold change ≥ 2.0) (**Supplementary Material**)  Click here for additional data file
Genes (151): ABCC9 ACSM2B ACTR3C ADA2 ADAM11 ADAMTS19 ADPRHL1 AGT ANK1 AQP6 ATP1A2 BARD1 BDH1 BEX1 BIN1 CAMK2A CASQ2 CCDC144A CCDC169 CCDC68 CD36 CDH1 CDH17 CDH4 CEBPZOS CENPP CHRNA3 CKM CLDN4 CLDN7 CLU COL17A1 COL9A1 COX6A2 CRB2 CRIPTO CRYAB CTSH DNAAF3 DPP4 DTL DUOX2 DUOXA2 EPCAM EPN3 ERBB3 FAM50B FAM53A FBP2 FGF1 FHIT FIGNL1 FITM1 FLT3LG FPGT FREM2 FRMPD4 GABRE GATD3 GGT5 GP1BA HRC HRK HSPB6 IL1RAPL1 IRAK4 IRX6 KCNC3 KCNH1 KCNH7 KCNJ8 KRT17 KY LDHD LRATD1 LRP8 LRRC10 LRRC14B LSMEM2 MAPK4 MARVELD2 MAT1A MPZL3 MSS51 MUC16 MYH14 MYH7B MYO7A MYPN NEIL3 NEK10 NPIPA8 NUTM2G OTOG PAMR1 PARM1 PCDHA10 PCDHA12 PCDHA3 PCDHA4 PCDHA6 PCDHA7 PCDHA9 PCDHB15 PCDHB5 PCDHGB1 PCDHGB4 PGAM2 PHYHD1 PKD1L2 PKIB PLCG2 POF1B PPP1R1A PPP2R2B PRODH PRSS8 PSG5 PUS7L RADIL REC8 RNF144B RNLS S100A4 S1PR1 SAMD5 SH3BGR SIRPB1 SLC2A12 SLC39A4 SLF1 SMCO4 SMTNL2 SORCS1 SOX3 SOX30 SPINK5 ST14 STEAP3 SYNE2 TMEM163 TNNI3 TRIM54 TSPEAR TTR TUSC1 VTCN1 XKR4 ZFP3 ZNF528 ZNF667

Column: suppl_table_3_ddx140.xls-Sheet1-gene
Caption: Developmental Biology Resource, Carnegie Stage 14. Primer sequences for qRT-PCR assays are shown in **Supplementary Material**  Click here for additional data file
Genes (10): DTX1 FOS HEY2 HEYL JAG1 JAG2 NOTCH1 NOTCH2 NOTCH3 NOTCH4
